Paper: PMC5341969
Source: Rummagene, which extracts columns of genes from supplementary tables. Genes are given as human symbols even where the study used another organism, and not in the table's order.

Column: oncotarget-07-73147.nxml--Symbol
Caption: to secrete protective factors, we exposed adipocytes to leukemia cell conditioned media (LCM) for **2**  Forty-seven differentially regulated genes in the Nrf-2 mediated oxidative stress response pathway identified by IPAHMOX1GCLCABCC1NQO1FMO1ATF4PIK3R3MAFFMGST3GCLMEPHX1ACTG2HERPUD1MAP3K1ACTA2SQSTM1MAFGPRKCDTXNRD1HSPB8MAP2K1PIK3R1DNAJA3SCARB1GSTO1DNAJC15MAPK7CATDNAJB2DNAJC16DNAJC8ENC1DNAJC18GSTM2FTH1PIK3CAAOX1DNAJC5JUNGSTO2STIP1EIF2AK3PRKD1MAPK3FOSL1PIK3C3DNAJC11
Genes (47): MAP2K1, JUN, MAP3K1, SCARB1, SQSTM1, GSTO2, DNAJC15, DNAJC18, HMOX1, PIK3C3, EPHX1, TXNRD1, PRKCD, FTH1, MAFG, GSTO1, DNAJC5, PIK3R3, GCLC, ACTA2, AOX1, DNAJC16, ATF4, FMO1, STIP1, MAFF, PIK3CA, ENC1, GSTM2, MAPK7, PIK3R1, GCLM, PRKD1, DNAJC8, DNAJC11, MGST3, DNAJA3, HERPUD1, EIF2AK3, ABCC1, NQO1, CAT, FOSL1, HSPB8, DNAJB2, ACTG2, MAPK3
